Gene lists read by software from the paper's tables and supplementary files (Rummagene). Names were converted to human gene symbols, whatever the organism studied; row order is not kept.

Genes (666): MX1 PSMB10 IL15 TSPAN11 ABI2 TRANK1 LRP11 DNAL1 KLF11 SLC36A1 IRF9 GREB1L C5AR1 NLRP1 TNFSF9 UAP1L1 QKI FLT3LG PLAU ACE SCARB2 IL10 TOX2 PDE7B IL18RAP BATF GATA6 ANAPC11 PRSS23 LAX1 SOCS7 F5 IFI35 CD1E SIRPB2 CA5B COL18A1 TRIM25 IL17F ITGB3 TMEM158 ACSS3 DTX3L ARHGEF11 PEMT SIGLEC14 IL2RB STX11 SEMA3C DHX58 RPS6KA2 TRIM56 XCL2 ACSL5 CLEC1A CCND1 CARD9 TTBK2 SERPINE1 RTKN2 CD14 HES6 IRS1 C2 EBI3 ENPP1 PDLIM4 DOCK1 EID2 PLSCR2 OAS2 IL1A SEMA3G LIPA SLC28A3 GBP2 ISG15 ICAM2 PHF7 MMP1 NLRC5 PLEK LYRM1 FAM131B NOD1 CASS4 CMPK2 ADAM8 EDNRB GBP7 PCYOX1 RAMP2 PALM CCM2L CXCL13 CLDN1 IL7 RAN OBSL1 ISG20 IL12B PPP1R12B GADD45A ATP6V1C2 TYROBP IFNG TIMP2 TMEM150C ADGRE2 NRN1 MAML3 PARP12 PTX3 CREM GRAMD2B CKB CSPG4 LUZP1 NAIP LTB MECOM SHTN1 MMP7 SLC26A2 GJA5 KLF4 C3 TNFSF15 BST1 BMP1 LPIN2 CA4 MMP28 CD48 WDR72 ZCCHC14 BAIAP2L1 DOK5 CLEC4E CNTNAP1 IRF6 LRRC25 C1R PCDHB12 SESN2 FAS CD36 ASNS EPAS1 CELSR2 FES PLEC NT5C3A SHANK3 CLEC4D WWTR1 IRF1 AHNAK COL7A1 C1QA RIGI IL36A MAOA TAPBP S100A8 HS3ST2 MSR1 WARS1 CLMP PDE10A ADM SLFN11 PDE12 TLR7 DCTPP1 MYH11 TMPRSS6 TRAF4 THRA PDGFA PLAUR SULT6B1 MRC1 CTTNBP2 PML SYT7 CCK LYZ G0S2 FCRL6 IKZF4 BHLHE41 P2RY6 FCGR3A CSF3 DAB2 XCL1 DPF3 RHOBTB1 SYNJ2 CTTNBP2NL LAMC1 ADAR TTC9 SEMA6A PARP9 ZSCAN10 SERPING1 CXCL10 CDKN1C OSM CHST3 DMD VEGFA S100A12 ITSN1 CFB ZBTB16 IL12RB2 IL12A VCL PSME2 ABL2 ATP11A COMTD1 IRF8 ARHGAP35 SLC1A2 MB21D2 REL PALM2AKAP2 IGFBP3 GINS2 RETN CCL1 ADGRG6 NF1 BACE1 CDKN2A GPRC5B BATF2 CH25H LPIN3 CCN2 IL17A SLC4A5 CD69 TMEM51 ABCC3 CCL22 MET COX7A1 DNAJC6 NOS2 SLC2A9 GABARAPL1 MLKL C1QC MED7 GOLM1 C1QB ERBB2 TRIM21 RMI2 TIMP1 GM2A SPTBN5 LY6E KLF7 FCN1 SPIRE1 CCNE1 SCARA5 SPEG PAX8 APOE CMKLR1 PBX4 NRP1 NMI STARD13 ENPP2 STARD9 MERTK IFITM1 L1CAM MRC2 RGS2 IFITM3 NLRP3 MGAT5 MITF ANK2 RNF19B MCAM ARHGAP24 CACNA1D KCNK9 SCN4B YARS1 FAM3B SCNN1G SOCS1 PLGRKT TGFBR1 RCAN1 CA12 IFIT2 C5AR2 ACVR2A LIF VWF CLEC4A HTR7 FAT1 PLXNA1 CDHR5 MARCO AREG A2M MS4A3 LNPEP FAM184B RTP4 UHMK1 CARS1 RELB BCL2L12 COL6A3 CHAD PSD3 PSME1 MYO5C LURAP1 IL2 MN1 BCL2L15 MYCL GPR55 CD9 STAT2 MOV10 PLS3 ITGAM HERC6 TNF CACNA1S CLEC12A BST2 IFIH1 POLR1G IFI6 FBP1 EFNB2 EIF2AK2 PDZD7 SPP1 PCED1B ERBB3 RSAD2 MMP11 HERC5 FOXO3 NECTIN4 ASB2 ADRB2 CDH23 TNFRSF11B IFI44L IL22 ITGB5 BTLA WLS PAQR5 PROKR1 PARP3 SP140 TRIM38 TENM4 FER CCL24 CASP7 CLEC10A FADS2 MBOAT2 MCF2L MTHFD2 CNN3 CCDC80 FAM43A MRAP CD93 CEACAM1 NR1D1 NELL2 ZBP1 COL17A1 ACTA2 TH CD38 OASL PSMB9 TNIP3 SGIP1 CD72 ATP2B4 TBX21 IRF5 GBP5 CISH TINAGL1 CD244 NPAS2 LRP4 MAN1C1 TREX1 BPNT1 CD207 ADARB1 CHAC1 CREB5 PLK2 STAT1 SNPH SDSL FHL1 OLR1 PSAT1 MEI1 GBF1 FCGR1A KIAA1671 PHB1 IFIT5 FAM168A ITGB8 HAS2 SYNPO TARS1 ABCA2 CHN1 ATRN LIMD1 LAP3 CTTN CDC42EP3 AVIL SIRPB1 SFT2D2 GRB7 ITGA9 IDO1 TRIM31 PSMF1 PTAFR IL2RA EGR2 LRP5 IGF1R CXCL9 VIM NREP SPOCK2 ITGAV RIMBP2 TNFRSF18 VEGFC FOLR2 F13A1 MAST4 AGMAT CCL2 SOBP DUSP5 MX2 ELN ADGRF1 IL19 ZCCHC24 CDC42EP2 PLD2 SCAMP5 FAM20C CLEC5A NT5DC2 AGRN CDA TNFRSF25 LCN2 APOBEC3A TBX2 HVCN1 HAS1 CREB3L3 CFP RASD2 HRH2 CCL20 ZKSCAN1 PCP4L1 PLEKHS1 TPPP GNAQ S100A9 TESC LPL ONECUT2 STARD8 FABP5 DOCK7 TNFRSF4 SERPINB4 DLL4 EPSTI1 PSMB8 CXCR5 COLQ VSTM1 NAMPT FERMT2 GCNT4 TNFRSF9 FN1 RAP1GAP CSF3R PDK4 TJP2 CCDC134 FGF1 SPTB NFKBIB UBA7 RNF144B SLAMF8 TGFBI SERPINB6 SMC6 GBP4 TCN1 LPCAT2 PLXNC1 NT5DC4 PPBP MCEMP1 HEBP1 CALD1 XG SP110 KIRREL3 PARP14 SLC30A1 UBD IGFBP4 MGAM ARHGEF40 ARHGAP23 MSC UBE2L6 VASH1 SOWAHB NUPR1 H1-2 SPRED2 ADAMTS7 TMEM245 HSD11B1 HS2ST1 TGFB3 FCGR2B GAS2L3 ITGAD RHOC IFI44 ADCYAP1R1 KYNU DCLK2 CD274 VNN2 ME1 PPTC7 PDGFB PRKCE MMP9 ATP4B PAPSS2 MMP13 GZMA KCNN1 STXBP1 FCGR2C FLT4 ERFE ZNFX1 C17orf67 GNG4 TNFSF10 SAMD9 ZDHHC2 AIF1L PKIG VCAN CDR2L OPTN MYOF DOCK6 CA8 HES4 FNDC9 CDC25B DPYSL2 CDC42EP1 ZNF385A OBSCN UNC93A CCL5 CSF1R S100A1 ETV6 SOWAHD CCL17 H2BC5 ENG NRP2 XAF1 IL9R EREG P2RY13 AGO4 DGKH LTBP4 ARHGAP33 FFAR2 MYO10 TAP1 ABCC8 IL33R TAB3 IL27 SERTAD1 IFIT3 CDCP1 EIF1AX DENND2C CYP1A1 PARD3B HCRTR1 CFD PAK6 SNAP25 ATP2C2 PKIA SLC7A6 RGS1 PAG1 PLXDC2 PRELID3A USP18 IRF7 DAXX BEND7 PTGS2 CNTFR ADTRP GGT5 MUC1 HSH2D
Column: 12864_2021_8194_MOESM5_ESM.xls-Sheet1-Table_S6_Protein-protein_interaction_network_analysis_of_differentially_expressed_mRNAs
Caption: The 4897 DEG pair interaction relationships were identified with significant values of p < 0.0**5**  Additional file 5: Table S6. Protein-protein interaction network analysis of differentially expressed mRNAs

Genes (657): FCRL6 MYO5C LUZP1 SLC7A6 DCUN1D4 MMP13 LTB CD48 PNPT1 ARHGAP35 LAP3 PHF13 GRAMD2B GBP5 MYOF MCAM RETN F5 PADI2 NRN1 SOCS7 S100A2 RAP1GAP HS2ST1 MST1R TRIM7 BMP1 MUC1 PLXDC2 BST2 HNMT ABL2 OBSL1 PSMF1 DOCK7 UBD AGRN CDADC1 RNF144B XCL2 PARP10 TNFRSF11B TNFRSF9 CD9 TGFBR1 PMP22 SIRPB2 WARS1 PKIA CSF1R PLEC ZC3H12C SGSH CDH23 H2BC5 NEMP1 TNXB ITGB5 SDSL VNN2 ARHGEF11 LGI3 ADARB1 VWF CLEC4E TRIM38 HS3ST2 DOCK6 EPAS1 NAIP FADS2 HIP1 OLR1 CLEC12A IDO1 ELAPOR1 IQSEC2 SLC25A25 TGFB3 RIGI DENND2C NT5C3A MRC1 PPTC7 CEACAM1 CCL20 PLAT SPRED2 CSF1 GRHL1 MERTK S100A8 KIF21A POLB PPP1R12B FOXO3 DOCK1 THRA NMB PRKCE CCL24 SPEG OPTN ANK1 PLEK MRC2 CARS1 CACNA1D SIRPB1 SYNPO IL9R C1QC AGMAT CCN2 TARS1 GJA5 CDC42EP3 FUNDC1 NOS2 CLEC10A IL22 FAM3B CAPG IRF9 PARP14 ENPP2 CCL1 SERPINB9 PDCD1LG2 ZNF395 C1R NRBP2 LRRC71 SYNJ2 GJB2 TRPM4 IL15RA FCER1A PLAU LIPA C1QA IFIT5 CSF3R TLR7 CSPG4 TNS1 ATRN MB21D2 FLT4 ABI2 NF1 STAT1 SLC60A2 FCGR2C MMP28 GRIP2 PLEKHS1 XAF1 TENM4 LIF AQP9 ADRB2 GADD45A EIF2AK2 SCN9A FCGR2B FFAR2 SHTN1 IL12B HES6 BATF MSR1 NLRC5 EBI3 TMEM51 ARHGAP33 SCNN1G PLAUR NLRP1 MMP9 HEBP1 CYP24A1 SLC4A5 CCNT1 AXL REL IGFBP4 CHAC1 NPAS2 RHOC CDA CD14 XCL1 IL12RB2 MARCO CYP2S1 SHISA4 ADAM8 PSME1 IFNG IFI27 C5AR2 TMPRSS2 USF3 MX2 GABARAPL1 SLC16A5 PDE12 CELSR2 FOLR2 DHX58 TSPAN32 RCAN1 BAIAP3 RHOBTB1 IRF1 HOMER3 EFNB2 CD274 EREG HVCN1 DMD CREM CA8 SHPK LPCAT2 ITGB3 CD69 TNFRSF18 NOD1 CMPK2 TGFA TMCC3 GCNT4 CGAS COL18A1 KLF4 TCN1 FGD4 MAN1C1 DLL4 ADGRF1 FOXF1 P2RX4 RAMP2 SLC22A3 SFXN3 UNC93A RGS14 PRSS23 SPIRE2 PARD3B ERBB2 VEGFC FAM20C PSAT1 PRELID3A PALM GATA6 TNFSF15 CDKN2B S100A1 FGF1 SAMD4A ACSS3 CRAMP1 SIPA1L2 FOXS1 PDE7B IL27 AGO4 PTGS2 ATP6V1C2 F13A1 ADGRG6 DOK5 UBE2L6 BCL9L PTCH1 TNFRSF25 VCAN PLXNA2 TNF IRF8 PCDH1 RNF125 GPR171 PARP12 FERMT2 LIMD1 DIP2C GM2A USP18 PLXNC1 CCNE1 CBS GBP2 IL2 ASB2 ADGRE2 SLC6A1 TRIM25 PPP1R1B CREB5 TESC MBOAT2 IL17F TIMP1 FNDC9 CARHSP1 CXCL13 GNG4 CNTFR APOE MET C1QB ITGAV PLXND1 ACE PRMT1 DGKH FHL1 BHLHE40 PROKR1 IGFBP3 PSMB9 OASL KIRREL1 HCRTR1 ATAD1 H1-2 TIMP2 ETV6 BPNT1 L1CAM DAB2 IFI44L CALD1 UBA7 SCN4B FCGR1A SGMS2 TGFBI TNFRSF4 MT1A PDGFA DNMT3B VCL STXBP1 MYH11 CCL17 STAT2 RYR1 PPA1 CCDC50 SERPINB4 GREB1L NFKBIB TMEM158 MMP1 ARHGAP29 MX1 SIGLEC14 CD207 OSM RNF19B ADCYAP1R1 SPTBN5 A2M RSAD2 HAS2 CH25H SYT7 NMI CCL22 PILRA SFT2D2 IL36A MGAM OAS2 PSMA2 FBXL2 ZNFX1 SLC26A2 TMEM140 PLSCR2 IFIH1 SYT4 ANAPC11 ELN CYBRD1 MN1 ACVR2A IFITM3 BST1 COL27A1 IL17A TYROBP CDKN1C CD1E LPIN3 SLC1A2 SLC30A1 IPMK GPR55 CASP7 MRAP RTKN2 P2RY13 BOLA3 PCK1 IL7 MEIS3 FAS SLC60A1 TJP2 ARHGEF40 IL15 CNTNAP1 YARS1 VEGFA ZBTB16 CD36 CARD9 CD38 CFD GBF1 DPYSL2 FLT3LG NEUROD4 CHST3 NRROS IFI35 AREG COL7A1 PLXNA1 HERC6 SEMA3C FCGR3A ARHGAP24 SPTB FAM111B TAPBP SERPING1 SCARB2 IL10 SPP1 ACTA2 ZCCHC24 CFB CNN3 CD93 PTX3 ERBB3 GBP7 C2 IL2RA GSDMA HAS1 CD300E ADTRP TBX2 ITGAM TRIM56 STARD13 NECTIN4 ADM PML SNAP25 SERTAD1 PYCR1 CLEC4D HSD11B1 DCTPP1 RASD2 ELFN2 CISH IFITM1 LGALS3BP TAP2 REC8 SPOCK2 CCL5 NR1D1 NFAM1 COL17A1 MMP7 UHMK1 FAM135A SLC6A6 CDKN2AIP RPS6KA2 LYZ PARP9 S100A9 CHN1 GOLM1 FES ST3GAL1 IRS1 SLC36A1 GNAQ NAMPT C5AR1 TNFSF9 SAMD9 PPP1R3C TRIM21 CDC25B CMKLR1 KSR1 PDPR CCL2 HERC5 BATF2 MCEMP1 RAPGEF3 CA12 ATP11A GBP4 SMC6 LRRN2 PTAFR GADD45G CLEC5A IL1R2 PDZD7 CCND1 PPBP LCN2 FN1 NLRP3 IFIT2 CD244 IGF1R CEP15 ERFE VWA7 DAXX TDRD7 CD180 SERPINE1 MMP11 SLC39A2 PLD2 ITGB8 MCF2L ACSL5 DIRAS2 ATP4B ICAM2 CHML CXCL10 LIMS2 ZCCHC14 UBASH3B COL6A3 ENG CTTN RMI2 OBSCN CYP1B1 WWTR1 ISG15 CCK NRP1 SERPINB6 STRIP2 CDKN2A ISG20 MACROH2A2 KLK1 PHTF2 IFI44 IFIT3 PDE10A IL1A EGR3 ZNF235 RGS20 IRF5 LRP5 KCNN4 ZBP1 PPFIBP1 CSF3 FAT1 IFI6 AKAP7 MS4A3 EDNRB NRP2 RIMBP2 PLGRKT PSMB10 MAOA TBX21 MTHFD2 SOCS1 DUSP5 BEND6 SLC28A3 CA4 ARHGEF10L DTX3L DPF3 PALM2AKAP2 ITGA9 VIM SGIP1 LPL EHD4 CTTNBP2 TNFSF10 ITSN1 IL2RB KRT17 SLAMF8 GAS2L3 C3 MPP7 TH PSMB8 SNPH HTR7 GZMA EPSTI1 CFP ADAR EIF1AX IL12A ASNS STARD8 PCYT1A MEDAG LAMC1 BTLA PSME2 LPIN2 PLK2 CREB3L3 LY6E SORT1 IL33R PAPSS2 MLKL ATP2B4 GPR107 MITF GRB7 PALLD APOBEC3A CCDC134 OR2H1 CXCL9 DNAJC6 C1QL1
Column: 12864_2021_8194_MOESM5_ESM.xls-Sheet1-Unnamed_1

Genes (885): SLC6A6 CYBRD1 IL12RB2 USF3 IFIT5 FAM131B DHX58 DEFB4A CLEC2B DOCK6 CLEC10A DAB2 CCL5 MTCL2 P2RY6 NRP1 LAP3 EHD4 SDSL KIRREL1 BEND7 FBP1 LUZP1 BATF CEACAM1 OR2H1 CXCR5 ADGRF1 L1CAM ATP2B4 VSTM1 FOXF1 GNG4 CLEC4E DOCK1 RSAD2 IFI6 GAS2L3 CLEC4D IL26 PALM2AKAP2 AHNAK KCNN1 CYP1A1 GSDME DMD STAT2 CLEC17A ARHGAP35 VIM SLC26A2 PPP1R12B PSMB9 CD9 GBF1 PPFIBP1 LIMS2 PLGRKT CCM2L PALLD CCL24 ADGRG6 DOK5 CHST3 GINS2 COL18A1 CDC25B RAPGEF3 PLXNA2 DCUN1D4 ERBB2 ITGAM RCAN1 OLR1 VWA7 CREM TLR7 ACSL5 PYCR1 ADM5 TNFSF15 BAIAP2L1 CSPG4 IL12B PADI2 VNN2 PRELID3A CD14 ITGB8 HTR7 TGFA TAB3 ATP6V1C2 TGFBR1 FGD4 ADCYAP1R1 IL17F CDHR5 COL17A1 TIMP1 KLF7 ABCC8 S100A2 SLC2A9 VWF RIMBP2 TGFB3 CD93 PPP1R1B DLL4 PCYOX1 LPIN3 DNAL1 CACNA1D SCN4B MPP7 ENG CA8 MRAP OSM FCGR1A ACSS3 DAXX SOCS1 GBP5 CHAD TAPBP FNDC9 FERMT2 ZNF235 PPP1R3C MBOAT2 MERTK RTKN2 SNPH FCGR2A SMC6 ZNF395 CMSS1 TESC IFIH1 ITGB5 MOV10 IRF1 FAM3B SAMD9 NFKBIB SLFN11 SERPINB6 SAMD4A NELL2 IFIT3 STARD9 MYO16 ITGAD ENPP1 HNMT LIF SNAP25 FCMR SEMA3G ARMH4 AXL S100A12 BCL9L CALHM6 TNFRSF25 LRRC66 TMPRSS2 LPIN2 EGR3 NLRP1 SYT7 CDC42EP3 CD24 THRA TJP2 TNF FHL1 MMP1 GATA6 CD48 CCDC80 MGAT5 SHPK PAG1 LGI3 IL9R FCGR2B PBX4 SPIRE2 CYP24A1 ADAM8 TH OLIG2 SLC28A3 MN1 GNAQ MSC SERPINE1 GRB7 SFXN3 TMEM158 IDO1 KCNK9 NPAS2 AGO4 SEMA3C TRIM25 PRMT1 PHF7 DUSP5 SCNN1G FCER1A IPMK BMF CASS4 PLXND1 IL17A TNFRSF11B CFP FFAR2 ENPP2 ITGA9 REP15 CREB3L3 GPR55 VCL MMP7 CDKN2A NMI COL27A1 SPOCK2 SCN9A PDGFA IL12A PTX3 CDCP1 CDKN2B TMEM245 IL7 OPTN ZNF557 PARP10 PSMB10 CASP7 VEGFA RGS2 CCL2 FAM168A ABL2 CCNT1 PPA1 WARS1 CD72 FN1 PCDH1 PARP3 PDK4 LRP5 TRIM56 PARP14 PLEC SPIRE1 C3 RNF144B GBP6 GBP2 CD36 RYR1 OASL C5AR1 DCTPP1 CXCL13 UAP1L1 LTBP4 MIMS2 IL22 P2RY13 QKI TMCC3 EGR2 TNFRSF9 EREG LGALS3BP HAS2 CFAP44 PLXNA1 IGFBP4 PCYT1A CCL20 TMEM51 JAM2 DNMT3B HRH2 AREG CBS CLEC12A SORT1 GRIP2 ATAD1 RETN ARHGAP23 ELAPOR1 IRF7 SLC22A3 NCMAP IKZF4 HSD11B1 STARD8 BAIAP3 PLSCR2 CHML KLF4 SFT2D2 S100A8 ZSCAN10 CLDN1 EMB FAS PLK2 H2BC5 SGMS2 KIRREL3 ERBB3 VASH1 ARHGAP24 CD274 FAM234B CELSR2 DGKH MARCO NT5DC4 TINAGL1 ADTRP NOS2 MITF IL19 PLD2 TYROBP DCLK2 GSDMA SHISA8 SLAMF8 ZKSCAN8 SCARA5 SCARB2 TGM3 PAPSS2 PDZD7 ZNF488 RGS14 MEIS3 RMI2 PARP9 TREX1 CFB FABP5 ISG15 FOXO3 IFIT2 S100A1 MYO5C NEMP1 KLHDC8A PRKCE IFI44L YARS1 MST1R CCL17 PLEKHA2 SPTB POLB HUNK TAP1 SELENOP SEPTIN5 POLR1G PMAIP1 STXBP1 PCK1 RHOC CAPG BHLHE40 MT1A CDKN1C SHTN1 LMBRD2 CCDC134 MTHFD2 MSR1 HOMER3 PAQR5 CALD1 UHMK1 UBE2L6 ZMAT3 ZNFX1 COX7A1 PPTC7 FCN1 LNPEP ABI2 RTP4 F13A1 C5AR2 IL36A KLF11 PDGFB HCRTR1 HK3 CCL22 MB21D2 SLC36A1 TGFBI AGRN ACTA2 CCND1 LRRC8A UVSSA SP110 CCK MECOM ITSN1 AQP9 SOCS7 CISH PHB1 NECTIN1 FCGR3A IFITM2 CDH23 ITGB3 GJB2 NRBP2 PEMT ZDHHC2 TMEM140 ODAD1 IL15 CSNK1G1 C1QA EID2 BCL2L12 CDC42EP2 IFITM3 ISG20 XG CD244 SLC6A1 IL10 VCAN WDR72 LPL ZCCHC2 PAK6 SLC25A25 FER NT5DC2 GRHL1 NOD1 GM2A DPF3 BMP1 NRN1 CH25H UBA7 SGIP1 MGAM STAT1 HSH2D GADD45G PSME1 PRSS23 IFITM1 SLC60A1 SIPA1L2 ARHGEF11 MACROH2A2 PABPN1L BCL2L15 VEGFC VXN SYNPO LYRM1 CHAC1 MANSC1 ETV6 EIF2AK2 COL6A3 MMP11 STRIP2 OBSL1 CCN2 CLEC1A PDPR BHLHE41 PDCD1LG2 PLAT LIPA MCAM GREB1L FCRL6 IFI35 CCM2 HEBP1 SOBP SOX12 PDE12 SCRN1 FLT4 TRANK1 PLAU CHN1 PHETA1 CACNA1S TNFSF10 AIF1L ZC3H12C ADRB2 IL1A TTBK2 C1R CARHSP1 HERC5 NRROS FAT1 RELB CDC42EP1 CBLN3 MT2A COLQ ZCCHC14 NEUROD4 PSME2 HVCN1 GPR107 GPR171 FUNDC1 TNFRSF18 EPPK1 XCL1 FOXS1 RHOBTB1 C1QC SP140 MCF2L ACE GABARAPL1 GOLM1 NXPE4 PSMA2 NLRP3 LIMD1 SHANK3 TRIM38 MT1E HEATR9 SIRPB1 CLEC5A GGT5 TNFSF9 P2RX4 CCDC50 ABCC3 WWTR1 TRIM31 PDLIM4 EBI3 TNS1 PSD3 CD1E SERTAD1 FES TBX2 IL15RA MAOA ADAMDEC1 TMEM150C DPYSL2 RPS6KA2 KCNN4 SPEG CD180 TNXB ADM PNPT1 ATRN SCAMP5 A2M IRF8 TAP2 TRAF4 CARD9 TRABD2B ARHGAP29 MYH11 IFI44 SURF2 IRS1 SYT4 STX11 HERC6 ATP2C2 CTTNBP2NL RNF19B ASB2 PHTF2 KRT17 HIP1 CD38 TRPM4 MX2 MMP9 SHISA4 CSF1 PMP22 ADAR EDNRB NT5C3A MYOF TLR8 PAX8 FAM20C RASSF6 SPRED2 IL1R2 TRIM7 ADAMTS7 NAMPT PROKR1 ELN EFNB2 FBXL2 CMKLR1 CXCL9 CMPK2 PTAFR GBP4 EPAS1 ANKRD50 NAIP TIMP2 CXCL10 MYO10 LTB OBSCN CCDC194 CREB5 AVIL ONECUT2 IGF1R DIP2C SULT6B1 CDADC1 IL2RA TNIP3 CELA1 HES6 RAP1GAP LYZ SLC1A2 DENND2C TGM7 APOL3 SLC16A5 SLC39A2 FLT3LG USP18 RNF125 LAMC1 TSPAN11 ARHGEF40 ARHGEF10L IFNG NR1D1 DTX3L CCNE1 ATP4B APOE PLEK COL7A1 IFI16 PSAT1 ZKSCAN1 ANK2 UBD ZNF385A SEMA6A PML MS4A3 TTC9 BEND6 LCN2 CD69 FGF1 IL27 CYP1B1 C1QL1 IFI27 SERPINB4 PKIA IL33R PLAUR PALM TSPAN32 SPTBN5 GJA5 PLXDC2 MET BATF2 MRC1 TCEAL1 GRAMD2B LRRN2 PLS3 PLXNC1 ERFE PTCH1 PSMF1 CRAMP1 IRF9 COMTD1 ADARB1 ZNF445 SERPING1 PPBP PILRA IGFBP3 XAF1 RAMP2 G0S2 CNTFR MAML3 MYCL SYNJ2 TARS1 RGS20 CD207 MMP13 REL IL2 OSBPL1A MRC2 LAX1 TRIM21 IRF6 CTTN KIF21A PARD3B SPTSSA KSR1 MX1 CSF3R PARP12 C1QB BST1 RGS1 RFLNA SLC7A6 TOX2 CLMP AGMAT CFD ZBP1 XCL2 HS2ST1 PDE10A ELFN2 MEI1 IQSEC2 ST3GAL1 SERPINB9 GZMA FAM135A C2 SPP1 FCRL3 CPNE7 VSIG10 BTLA TBX21 ZBTB16 CYP2S1 NREP HES4 SLC30A1 MUC1 ITGAV TNFRSF4 RASD2 CGAS TCN1 PSMB8 ATP5IF1 CSF1R ZCCHC24 ATP11A SESN2 PKIG ME1 CDA LRP4 NRP2 SECISBP2L WLS TDRD7 NF1 TENM4 PHF13 OAS2 AKAP7 TPPP CARS1 NUPR1 FOLR2 LRRC25 MMP12 F5 GADD45A HS3ST2 CSF3 GPRC5B S100A9 REC8 FADS2 BACE1 LURAP1 GRAMD1A CDKN2AIP LY6E ANK1 UNC93A NFAM1 CRIP2 RIGI DOCK7 SGSH PDE7B NMB CCL1 LRP11 CAPNS2 ASNS CA12 DNAJC6 CLEC4A MEDAG SLC25A37 BOLA3 KLK1 SLC4A5 H1-2 UBASH3B ABCA2 STARD13 CNN3 MMP28 KYNU LPCAT2 TMPRSS6 SIRPB2 NANOS1 MLKL CA4 NLRC5 BPNT1 CKB IL18RAP MAN1C1 CD300E CNTNAP1 DIRAS2 INKA1 CTTNBP2 CA5B SLC60A2 ACVR2A PTGS2 TCAF2 HAS1 MAST4 ARHGAP33 CFAP74 GCNT4
Column: 12864_2021_8194_MOESM2_ESM.xls-Sheet1-Unnamed_1
Caption: infected by BVDV, GO annotation and KEGG enrichment analysis were performed on DEGs. The 105**2**  Additional file 2: Table S3. Go enrichment analysis of differentially expressed mRNAs

Genes (444): SCN9A CA12 HRH2 CCL1 MMP1 OAS2 CCL22 S100A9 UBE2L6 FHL1 COL17A1 TGFA MECOM DOCK1 AREG CARD9 IPMK WWTR1 CXCL10 ABCC3 BHLHE40 ITGB5 KCNK9 TNFRSF11B CH25H PRMT1 PLXNA2 C2 IDO1 NR1D1 OSM ACSS3 CD38 LCN2 FES ABL2 IL22 UAP1L1 ADCYAP1R1 SLC6A1 CFB CTTN FN1 GBP6 IRS1 FCGR2B REL COL6A3 IQSEC2 C1QA PSMB8 IL15RA CREB3L3 MBOAT2 DPF3 KLF4 SCARB2 ITGAD KRT17 PDGFB IL19 SEMA3G PLAU CHST3 FGF1 CISH HCRTR1 HS3ST2 PDE7B MT1E A2M REC8 TNFRSF18 NAIP RPS6KA2 LPIN3 CACNA1D CD9 RCAN1 PPP1R3C COL27A1 ACE ATP2B4 CCND1 TBX2 KCNN1 LPL IRF9 FCGR1A RAPGEF3 MLKL ATP6V1C2 FLT3LG EFNB2 KSR1 COX7A1 MAOA GNG4 SERPING1 GADD45G LIF CDKN2B STAT1 LNPEP TNFSF9 HSD11B1 CCL5 TNFSF10 RMI2 CASP7 SLC1A2 CDKN2A TNFSF15 PSMB9 CYP2S1 RGS2 CACNA1S IRF7 AGRN IL1R2 SEMA3C IFI16 CA4 PCK1 LTB CYP24A1 IL27 SNAP25 TNF IGFBP3 PLK2 CCL20 FLT4 DCTPP1 NT5C3A JAM2 DUSP5 ERBB2 IFITM1 DNAJC6 ADAR TRPM4 SOCS1 EHD4 ETV6 SDSL DPYSL2 CDA NOD1 ST3GAL1 YARS1 MMP9 KCNN4 PYCR1 NAMPT WARS1 DHX58 OLR1 PDCD1LG2 ITGAM IL10 ABCC8 LIMD1 CD72 TNFRSF25 MYH11 PNPT1 TLR8 MT2A NLRP3 CCNE1 DAXX STX11 MT1A ENPP2 C5AR1 ITGAV CLEC4E ASNS CCN2 PEMT RYR1 SPIRE1 PCYT1A IL33R FFAR2 MITF CREB5 ANK2 NOS2 PSME2 IFIH1 PARP3 TYROBP TRIM25 ATP4B TGFB3 P2RY13 HTR7 CARS1 LAMC1 MTHFD2 GADD45A C1R IL12A IL12RB2 RASSF6 IL26 PLD2 ISG15 HNMT PMAIP1 CNTNAP1 CCL2 CFD BPNT1 L1CAM TAPBP PSMB10 STXBP1 POLB CXCL13 CD36 PLXNA1 MMP7 IL36A FCGR3A GBP2 MAML3 P2RY6 IL12B CMPK2 ME1 SEMA6A PTCH1 PSAT1 IRF1 SCN4B LYZ SYNJ2 PTAFR IL1A PLAUR FADS2 FCGR2A ITGA9 MMP13 RAP1GAP MRAP XCL1 HOMER3 TJP2 BST1 MRC1 PDGFA RIGI TGFBR1 CD48 FBP1 EREG CKB IFNG MGAT5 CYBRD1 OPTN PABPN1L TNFRSF4 CBS F5 VEGFC TLR7 DGKH RAMP2 CHAC1 C1QB LRP5 CD14 NLRP1 SIRPB1 PSD3 CGAS OR2H1 NF1 VWF ENPP1 EIF2AK2 TRAF4 FOLR2 MET F13A1 SGSH DLL4 CD24 SERPINE1 SOCS7 TARS1 TAP1 SPP1 IL2 CNTFR DNMT3B APOE DEFB4A ABI2 LIPA SPIRE2 CYP1A1 IL15 RGS14 IFI44L C3 MARCO COL7A1 THRA CDKN1C GGT5 SHPK TAP2 ITGB3 MRC2 VCAN IL7 CSF1 STAT2 CD1E MYO10 ERBB3 CSF1R PDE10A ARHGAP35 COL18A1 CLEC4D NECTIN1 GBP5 IL17A ABCA2 CCL24 PCYOX1 ARHGEF11 KLK1 SLC36A1 LAP3 ITGB8 FOXO3 FABP5 SLC4A5 PRKCE FUNDC1 PLAT PSMF1 C1QC VNN2 MGAM AQP9 ACVR2A TREX1 SGMS2 RELB P2RX4 LPIN2 TNFRSF9 GNAQ IGF1R CALD1 CCL17 CXCR5 IL2RA PSMA2 VEGFA EGR2 FAS ZBP1 CSF3 TBX21 SHANK3 EDNRB FCER1A MACROH2A2 EGR3 PSME1 GM2A DAB2 NPAS2 CYP1B1 CA5B PTGS2 TNXB MAN1C1 CSNK1G1 PAK6 KYNU IL9R SORT1 PPBP PPP1R1B MSR1 GBP4 GCNT4 PML PAPSS2 SESN2 TH ADRB2 ACTA2 IL17F CDC25B SIPA1L2 PAX8 SCNN1G XCL2 GZMA SLC30A1 CHAD ZMAT3 CLDN1 PPA1 RNF125 CREM CXCL9 DTX3L RHOBTB1 AGMAT PPP1R12B NFKBIB SYNPO IGFBP4 UBA7 PLXNC1 CA8 S100A8 CHML HS2ST1 VCL ACSL5 LPCAT2 CD244 IFITM2 TIMP1 CD274 NRP1 ELN IL18RAP GABARAPL1 BHLHE41
Column: 12864_2021_8194_MOESM3_ESM.xls-Sheet1-Unnamed_1
Caption: activity, molecular function regulator and molecular transducer activity in MF (molecular function) categories (Fig. **3**)  Additional file 3: Table S4. KEGG pathway analysis of differentially expressed mRNAs

Genes (908): VEGFA AXL RASD2 KIF21A NPAS2 CNN3 NMB RGS14 FNDC9 FCER1A PARP12 FAM20C PLXDC2 RAP1GAP IQSEC2 P2RY6 SCN4B CDH23 ZNF445 NXPE4 CA12 CFP ADM NT5DC4 OSBPL1A TNFSF15 MB21D2 PCYOX1 PARP9 SPTB NAMPT FAM199X BMP1 TNFRSF18 PSD3 TAPBP SFXN3 TJP2 FFAR2 CNTNAP1 KSR1 MLKL GABARAPL1 SNPH MX1 CDKN2AIP PSME2 CEACAM1 CLEC5A CHAD LPIN3 GRB7 CD14 PHTF2 EIF2AK2 ISG20 RTKN2 RHOBTB1 TRIM56 PKIG VWF UNC93A XCL2 NLRC5 COX7A1 MMP13 PROB1 FAM43A MCF2L CYP24A1 CHAC1 USF3 CH25H EBI3 TNF CNTFR LAMC1 PKIA FAT1 SPIRE1 GSDME CCL2 FABP5 PCYT1A GNG4 CDA GBP2 MYO10 NF1 PLK2 ZKSCAN8 AQP9 KIRREL3 TMEM158 ADGRF1 LYRM1 CDKN2A KLF11 CDHR5 CXCL10 SPEG CLEC4E CDKN1C PLEC PARP3 OAS2 WWTR1 CCL5 MMP1 PAX8 PLEKHS1 ARHGAP29 PAK6 BATF2 NRP1 NELL2 ABL2 TOX2 XG PCED1B FGD4 PRSS23 TBX2 DLL4 IL12RB2 MIMS2 CCL22 CYP2S1 JAM2 CBS UBE2L6 TNFRSF9 NRROS TRANK1 SLC6A1 SLC16A5 NEUROD4 SORT1 IL15RA CLEC1A PARD3B MT1E EID2 GRAMD2B ACTA2 BST1 PSAT1 SOWAHB SLC22A3 MT2A ABCC3 BMF MGAM MMP9 SIRPB2 MOV10 IFIT2 ZBP1 ANK2 SIPA1L2 IL2RA DOCK1 EDNRB ARHGEF40 KCNN1 ANK1 RYR1 LRP11 SEMA6A CD180 OR2H1 CLEC10A HUNK PHETA1 GPR55 LMBRD2 HSH2D BAIAP3 RHOC PDGFA TGFA BCL2L15 CLMP PDE12 IL17F SLC60A1 PMP22 TCEAL1 CASS4 UAP1L1 IL1A SFT2D2 CCDC50 SP110 LPL HERC6 CLEC4A ACSL5 ISG15 LTB ZC3H12C ARHGAP23 FCGR2A ME1 VWA7 FBXL2 TAP1 S100A1 ATRN SLC1A2 ETV6 CHML TNS1 ACSS3 BEND6 H2BC5 BOLA3 CCDC194 PLXNA2 UVSSA KLK1 NANOS1 AGRN HTR7 IL12A MEI1 ERBB3 IL15 A2M ITGAV LRP5 MEIS3 CMPK2 PPA1 SERPINB4 TYROBP MS4A3 PLXND1 CSF3R SEMA3G CREB5 SLC25A25 IFNG IL9R CCNT1 IFI27 IGFBP4 OLR1 SLC2A9 SECISBP2L SERTAD1 PTAFR PSMA2 C5AR2 MCEMP1 SLC36A1 PALLD WARS1 MAML3 REL RETN CD9 F5 CISH IRF9 FOXO3 ADARB1 ONECUT2 SLC60A2 AIF1L PDCD1LG2 STARD13 TMEM150C IL18RAP KCNN4 CHN1 IRF6 DUSP5 IFITM2 SPOCK2 RTP4 CTTN FCMR BAIAP2L1 PARP10 COL27A1 NT5DC2 TRIM31 TGFB3 NREP UBASH3B IFI44 GOLM1 PAQR5 ATP4B FUNDC1 XCL1 LCN2 COLQ TRPM4 SCNN1G HS2ST1 SLC7A6 MAST4 CCNE1 TINAGL1 CFAP44 XAF1 OBSL1 FAM111B CD300E PBX4 TH RIGI CDCP1 PPP1R1B FGF1 DAXX IL7 ERBB2 S100A9 C1QL1 DIRAS2 CRAMP1 SPP1 RAPGEF3 EFNB2 PPTC7 TNFRSF11B NLRP3 DGKH GCNT4 KYNU ITGAD LIF GPRC5B KLF4 P2RY13 RNF125 DOCK7 CDC42EP2 RCAN1 HK3 MSR1 LIMD1 HCRTR1 IRS1 MERTK ODAD1 PALM2AKAP2 ARMH4 CXCL13 RSAD2 MMP11 WLS MAOA MPP7 TESC HSD11B1 FAM3B ATP11A GNAQ ABCC8 ATP6V1C2 HES4 TCAF2 FCGR3A FER PALM LTBP4 VNN2 CCL20 CCM2 PPBP DCLK2 RPS6KA2 G0S2 ADCYAP1R1 CLDN1 IRF7 HVCN1 ATP2C2 DAB2 SHPK IFIT3 NFKBIB GJB2 CFD C1QB IFIT5 S100A2 ZNF488 PSMF1 BPNT1 ADAM8 SHISA8 MYH11 GM2A CLEC12A MYO5C GADD45A SLC39A2 CGAS CYP1A1 ITGB8 ZNF385A PADI2 GRIP2 ENPP2 VASH1 S100A12 SIRPB1 PSMB8 LGI3 VCL IKZF4 ITGAM IFITM1 STRIP2 PTX3 RMI2 CLEC17A CD207 PLEKHA2 PHB1 CDC42EP1 PDE7B IL1R2 TNXB PDPR NOS2 TTC9 MSC SOWAHD ZBTB16 PPP1R3C IL17A OPTN NOD1 CREB3L3 C1QA CYBRD1 IL26 CAPNS2 ADGRG6 APOE EGR2 CASP7 FERMT2 CD48 MAGEE2 BATF CCM2L CD244 NR1D1 PPP1R12B ZKSCAN1 FAM135A HEBP1 SERPINB9 ATAD1 MTCL2 CELA1 CAPG SLFN11 MAN1C1 NECTIN1 LYZ LURAP1 HES6 STARD9 S100A8 IRF8 ADAMTS7 HNMT RAMP2 DOCK6 TLR8 AVIL P2RX4 TAP2 MN1 ANKRD61 DCTPP1 OSM PLAT ZCCHC14 IGF1R VIM C3 ADAR PEMT PLAUR MMP7 AREG SCN9A OASL CTTNBP2 IFIH1 MBOAT2 NUPR1 SLC25A37 SERPING1 CARHSP1 TSPAN32 CD24 ZMAT3 CXCR5 FOXS1 FOXF1 TGFBR1 POLB CRIP2 HEATR9 LY6L RIMBP2 MITF CALD1 COL18A1 NRN1 MACROH2A2 TMPRSS2 TRAF4 SPRED2 IFI35 SGMS2 ANKRD52 SULT6B1 SCARB2 TARS1 GRAMD1A TRIM21 SYT7 UHMK1 ENG PRR29 LRRC58 LAX1 EREG CCDC134 PDZD7 TRABD2B EGR3 LGALS3BP CBLN3 DCUN1D4 RGS20 RFLNA KIRREL1 MUC1 DIP2C PABPN1L NMI CSF1R TDRD7 MYOF NT5C3A MANSC1 TNFRSF4 PLAU STXBP1 GADD45G TIMP1 DENND2C HIP1 SOBP CD36 CARS1 FAM131B CDR2L CDC25B SHISA4 CD72 USP18 TNFSF10 HRH2 ATP2B4 DOK5 PDE10A STAT1 ITSN1 FBP1 ARHGAP35 RNF19B GREB1L GBP5 PTCH1 PCK1 SCARA5 PLEK TRIM38 STAT2 APOL3 NAIP RGS2 VSTM1 GBP4 ERFE KRT17 UBD FCRL6 ZDHHC2 NLRP1 FOLR2 CMKLR1 GRHL1 EPAS1 DMD BCL9L CCK ADTRP CD69 EPSTI1 DPYSL2 SYT4 SPIRE2 FCN1 CFAP74 SHTN1 FAM168A STARD8 CFB BHLHE40 ZNF395 GPR171 ATP5IF1 ARHGAP24 CCL17 TMEM245 IPMK CYP1B1 PRMT1 TRIM7 FN1 PARP14 CDADC1 CLEC2B MEDAG GGT5 CSF1 PRKCE VCAN DPF3 CACNA1D EPPK1 PMAIP1 MT1A COL6A3 DNAL1 ELN TGM7 SHANK3 TLR7 REC8 NEMP1 INKA1 SCAMP5 MX2 WDR72 SLC28A3 GATA6 TAB3 IFI6 IL19 CD274 LRP4 PSME1 PLS3 TRIM25 PROKR1 PSMB9 SERPINB6 SAMD9 HAS2 MST1R FAS TNFSF9 SOCS7 ASNS UBA7 ITGA9 CKB GINS2 C5AR1 FES MRAP CSPG4 COL17A1 TCN1 BHLHE41 AGMAT SELENOP YARS1 MMP12 PPFIBP1 SLC4A5 ITGB3 CLEC4D STX11 PLSCR2 IL27 ACE ZCCHC24 ADM5 IFI16 PAG1 FLT4 CSF3 HERC5 CD1E ADRB2 KLF7 ZSCAN10 GBP6 TGM3 BACE1 TGFBI MMP28 SLC6A6 GAS2L3 ADAMDEC1 PLD2 AHNAK TPPP PML AGO4 SNAP25 MECOM EMB MCAM BCL2L12 DNAJC6 SYNJ2 PYCR1 ELFN2 C2 ZNF235 FLT3LG REP15 NCMAP SAMD4A MARCO TNFRSF25 PLXNA1 LY6E FCRL3 LPCAT2 CXCL9 FAM184B TBX21 TTBK2 KCNK9 PAPSS2 ASB2 C1R KIAA1671 IL12B IGFBP3 PDGFB IFITM3 SGSH L1CAM ABI2 LPIN2 LNPEP HS3ST2 CCN2 SPTSSA CARD9 CA5B SLC30A1 ARHGEF11 IFI44L CCDC80 PHF13 DHX58 ST3GAL1 RELB CHST3 QKI PSMB10 LAP3 CC2D2B CCL1 SOX12 MGAT5 TENM4 FCGR1A FADS2 ABCA2 ARHGAP33 GPR107 GSDMA AKAP7 DNMT3B TREX1 VXN PILRA CDKN2B CA8 HAS1 TMEM140 CALHM6 RGS1 IL2 ZNFX1 H1-2 PLXNC1 CACNA1S CD93 SLAMF8 EHD4 SEPTIN5 MYCL MRC1 COMTD1 ANKRD50 FCGR2B CDC42EP3 IL33R PDLIM4 TSPAN11 ACVR2A VEGFC CCL24 POLR1G LRRN2 GBF1 MRC2 TNIP3 TIMP2 NRP2 ENPP1 PCDH1 TMEM51 SP140 ZNF557 RNF144B PLGRKT CPNE7 BTLA MET BEND7 IL10 ZCCHC2 OBSCN FAM234B GZMA SMC6 SDSL TMCC3 CTTNBP2NL CSNK1G1 F13A1 SURF2 TMPRSS6 PRELID3A PCP4L1 LUZP1 CELSR2 FHL1 MYO16 NFAM1 LRRC8A CA4 RIPOR3 CREM SCRN1 HOMER3 COL7A1 NRBP2 IL36A PDK4 OLIG2 KLHDC8A DEFB4A CD38 SEMA3C IRF1 LRRC25 SERPINE1 SOCS1 SLC26A2 GJA5 DTX3L PTGS2 SYNPO CCND1 VSIG10 LIMS2 ITGB5 C1QC PNPT1 SPTBN5 SGIP1 MTHFD2 SESN2 ELAPOR1 IL22 PHF7 ARHGEF10L LRRC71 THRA LIPA CMSS1 RASSF6 IDO1 LRRC66
Column: 12864_2021_8194_MOESM1_ESM.xls-Sheet1-Unnamed_1
Caption: To investigate the mRNA expression profile of PBLCs after GS20**1**  Additional file 1: Table S1. The significantly differentially expressed mRNAs. Table S2. The volcano plot showed the distributions of mRNAs

Paper: PMC8650399 (part 1 of 2)
